Paper: PMC7610129
Gene lists read by software from the paper's tables and supplementary files (Rummagene). Names were converted to human gene symbols, whatever the organism studied; row order is not kept.

Column: JDI-11-1457-s007.docx-0-PPIA
Caption: Table S2 | Primers for reverse transcription quantitative polymerase chain reaction  Click here for additional data file
Genes (6): AKT1 PPIA LIPE IRS1 UCP1 FOXO1
